Gene lists read by software from the paper's tables and supplementary files (Rummagene). Names were converted to human gene symbols, whatever the organism studied; row order is not kept.

Genes (8): C7, C9, CD80, CENPX, HMX1, NDUFA2, SEMA4D, UBA7
Column: peerj-09-10820-s006.xlsx-5_normal_tissues-Well_Position
Caption: The anonymised raw data of Fig. 1D  Click here for additional data file

Paper: PMC7877241
